Paper: PMC11714017
Gene lists read by software from the paper's tables and supplementary files (Rummagene). Names were converted to human gene symbols, whatever the organism studied; row order is not kept.

Column: CAM4-14-e70528.nxml-TABLE_2-Genes
Genes (13): CDH13, GAS6, AOX1, MCAM, HAPLN3, RASSF1, ZNF660, PITX2, EPHA7, APC, ST6GALNAC3, GSTP1, PTGS2

Column: CAM4-14-e70528.nxml-TABLE_4-Genes
Genes (12): ZNF660, CCDC181, HIF3A, APC, CDH13, CDKN2A, DOCK2, PFKP, PTGS2, TAMALIN, GSTP1, CYP11A1
